Paper: PMC5851322
Source: Rummagene, which extracts columns of genes from supplementary tables. Genes are given as human symbols even where the study used another organism, and not in the table's order.

Column: 13148_2018_461_MOESM3_ESM.xlsx-Sheet1-Unnamed_2
Caption: Study characteristics are summarized in Additional file **3**  Table S3. Characteristics of 83 included studies. (XLSX 95 kb)
Genes (69): ADAM23 ADAMTS9 ALX4 APAF1 APC APCDD1 ASCL2 AXIN2 BCL2 BMP6 BNIP3 CD109 CDH1 CDH13 CDX2 CHFR CRABP1 DACT2 DKK1 DSC3 EFEMP1 EPAS1 EVL EYA4 FBLN1 FLNC FOXL2 FZD9 GAS7 GATA4 GATA5 HLTF HOPX ID4 IGF2 IGFBP3 IGFBP7 IRF4 JPH3 LGR5 MAL MGMT MYOD1 NELL1 NRCAM PCDH10 PPARG PTEN RAB32 RECK RERG RET SEPTIN9 SFRP1 SFRP2 SHISA3 SLFN11 SOCS1 SPARC SST TAC1 TBX5 TFAP2E TFPI2 THBS1 TWIST1 UCHL1 UCHL3 WIF1

Column: 13148_2018_Article_461.nxml--Marker
Caption: summary of the current evidence on prognostic epigenetic biomarkers in CRC [36, 37]. For **1**  Level of evidence (LoE) of methylation markers assessed in two or more study seriesConsistent resultsaIGFBP3CDKN2A (p16)WNT5aHPP1RETTFPA2EMultimarker panel by Gaedcke et al. [40]Multimarker panel by Kandimalla et al. [45]HLTFEVLCD109NRCAMFLNCInconclusive resultsBNIP3MLH1MGMTRASSF1ACDKN2A (p14)APCCHFRID4MYOD1SEPT9SFRP2MLH1 & CDKN2A
Genes (17): APC BNIP3 CD109 CHFR EVL FLNC HLTF ID4 IGFBP3 MGMT MLH1 MYOD1 NRCAM RASSF1 RET SEPTIN9 SFRP2
